Source: Rummagene, which extracts columns of genes from supplementary tables. Genes are given as human symbols even where the study used another organism, and not in the table's order.

Genes (10): IFITM5, CRTAP, TMEM38B, PPIB, WNT1, FKBP10, CREB3L1, BMP1, SERPINH1, P3H1
Column: v1.xml-Table_1-OI_Type

Genes (7): IFITM5, COL1A1, FKBP10, P3H1, SERPINF1, CRTAP, SERPINH1
Column: v1.xml-Table_1-Defective_Gene

Paper: PMC4183132
